Paper: PMC12467371
Source: Rummagene, which extracts columns of genes from supplementary tables. Genes are given as human symbols even where the study used another organism, and not in the table's order.

Column: biology-14-01258.nxml-Table_2-Gene
Genes (5): GAPDH, GSDMD, GSDME, GUSB, YWHAZ
